Source: Rummagene, which extracts columns of genes from supplementary tables. Genes are given as human symbols even where the study used another organism, and not in the table's order.

Genes (141): ABCC1, ABCG2, ABL1, ACACA, ACE, ACP1, AGTR1, AKR1B1, AKR1B10, AKR1C1, AKT1, ALOX5, APP, BACE1, BCL2L1, C5AR1, CACNA1B, CBR1, CCNA2, CCND1, CD38, CDK1, CDK2, CDK4, CES1, CETP, CFTR, CHEK2, CHRNA3, CHUK, CNR1, CSK, CSNK2A1, CSNK2A2, CTSB, CTSD, CTSG, CXCL8, CXCR3, CYP19A1, CYP1B1, CYP26A1, DPP4, DRD2, DRD3, EGFR, ELANE, EP300, EPHX1, ERBB2, ESR1, ESR2, ESRRA, F2, FABP1, FABP4, FABP5, FASN, G6PD, GLO1, GLP1R, GSK3B, GSR, HDAC4, HMGCR, HSPA1A, HTR1A, HTR2A, HTR4, IDO1, IGF1R, IKBKB, IL2, IL6, INSR, LDHB, LRRK2, MAOA, MAOB, MAPK1, MAPK10, MAPK14, MAPK3, MAPK8, MAPT, MC1R, MDM2, MGLL, MIF, MMP12, MMP13, MMP2, MMP3, MMP9, MPO, MTNR1A, MTOR, NOS1, NOS2, NOS3, NOX4, NPC1L1, NQO1, NR1H2, NR1H3, NR1H4, NR1I2, NR1I3, OGT, PARP1, PDE4A, PFKFB3, PIK3CA, PIK3CG, PIM1, PLG, PPARA, PPARG, PPP1CA, PPP2CA, PRKCA, PRKCB, PRMT1, PSEN1, PSEN2, PTGS1, PTGS2, PTK2, PTPN11, RHOA, RORA, SERPINE1, SIRT1, SLC6A3, SNCA, SRC, STAT3, STAT5B, TLR4, TNF, TTR
Column: Table_11.XLSX-string_interactions-node1
Caption: the highest combined node score was 0.999 and the lowest combined score was 0.4 (**Supplementary Table 11**)  Click here for additional data file

Genes (145): ABCG2, AGTR1, AKR1B1, AKR1B10, AKT1, ALOX5, APP, BACE1, BCL2L1, C5AR1, CBR1, CCNA2, CCND1, CD38, CDK1, CDK2, CDK4, CES1, CETP, CFTR, CHEK2, CHRNA3, CHUK, CNR1, CSK, CSNK2A1, CSNK2A2, CTSB, CTSD, CTSG, CXCL8, CXCR3, CYP19A1, CYP1B1, CYP26A1, DPP4, DRD2, DRD3, EGFR, ELANE, EP300, EPHX1, ERBB2, ESR1, ESR2, ESRRA, F2, FABP1, FABP4, FABP5, FASN, G6PD, GLO1, GLP1R, GSK3B, GSR, HDAC4, HMGCR, HSPA1A, HTR1A, HTR2A, HTR4, IDO1, IGF1R, IKBKB, IL2, IL6, INSR, LDHB, LRRK2, MAOA, MAOB, MAPK1, MAPK10, MAPK14, MAPK3, MAPK8, MAPT, MC1R, MDM2, MGLL, MIF, MMP12, MMP13, MMP2, MMP3, MMP9, MPO, MTNR1A, MTOR, NOS1, NOS2, NOS3, NOX4, NPC1L1, NQO1, NR1H2, NR1H3, NR1H4, NR1I2, NR1I3, OGT, PARP1, PDE4A, PFKFB3, PIK3CA, PIK3CG, PIM1, PLG, PPARA, PPARG, PPP1CA, PPP2CA, PRKCA, PRKCB, PRMT1, PSEN1, PSEN2, PTGS1, PTGS2, PTK2, PTPN11, RHOA, RORA, SERPINE1, SIRT1, SLC22A6, SLC6A3, SNCA, SRC, SRD5A1, SREBF2, STAT3, STAT5B, TACR1, TERT, TLR4, TNF, TTR, TYK2, TYR, VCP, WEE1, XDH, XIAP
Column: Table_11.XLSX-string_interactions-node2
Caption: the highest combined node score was 0.999 and the lowest combined score was 0.4 (**Supplementary Table 11**)  Click here for additional data file

Genes (5): AKT1, GAPDH, MAPK1, MTOR, SIRT1
Column: fvets-08-784898.nxml--Unnamed_0
Caption: and 95°C for 15 s. The target genes were amplified with the primers in **Table 1**  Primers used for qRT-PCRGAPDHAKT1MTORMAPK1SIRT1

Genes (152): ABCC1, ABCG2, ABL1, ACACA, ACE, ACP1, AGTR1, AKR1B1, AKR1B10, AKR1C1, AKT1, ALOX5, APP, BACE1, BCL2L1, C5AR1, CACNA1B, CBR1, CCNA2, CCND1, CD38, CDK1, CDK2, CDK4, CES1, CETP, CFTR, CHEK2, CHRNA3, CHUK, CNR1, CSK, CSNK2A1, CSNK2A2, CTSB, CTSD, CTSG, CXCL8, CXCR3, CYP19A1, CYP1B1, CYP26A1, DPP4, DRD2, DRD3, EGFR, ELANE, EP300, EPHX1, ERBB2, ESR1, ESR2, ESRRA, F2, FABP1, FABP4, FABP5, FASN, G6PD, GLO1, GLP1R, GSK3B, GSR, HDAC4, HMGCR, HSPA1A, HTR1A, HTR2A, HTR4, IDO1, IGF1R, IKBKB, IL2, IL6, INSR, LDHB, LRRK2, MAOA, MAOB, MAPK1, MAPK10, MAPK14, MAPK3, MAPK8, MAPT, MC1R, MDM2, MGLL, MIF, MMP12, MMP13, MMP2, MMP3, MMP9, MPO, MTNR1A, MTOR, NOS1, NOS2, NOS3, NOX4, NPC1L1, NQO1, NR1H2, NR1H3, NR1H4, NR1I2, NR1I3, OGT, PARP1, PDE4A, PFKFB3, PIK3CA, PIK3CG, PIM1, PLG, PPARA, PPARG, PPP1CA, PPP2CA, PRKCA, PRKCB, PRMT1, PSEN1, PSEN2, PTGS1, PTGS2, PTK2, PTPN11, RHOA, RORA, SERPINE1, SIRT1, SLC22A6, SLC6A3, SNCA, SRC, SRD5A1, SREBF2, STAT3, STAT5B, TACR1, TERT, TLR4, TNF, TTR, TYK2, TYR, VCP, WEE1, XDH, XIAP
Column: Table_2.XLSX-Sheet1-name
Caption: As the degree value increased, the nodes got bigger, and the color got darker (**Supplementary Table 2**)  Click here for additional data file

Genes (556): ABCB1, ABCC1, ABCG2, ABL1, ACACA, ACACB, ACE, ACE2, ACHE, ACP1, ADORA1, ADORA2A, ADORA2B, ADORA3, ADRA1A, ADRA2A, ADRA2C, ADRB1, ADRB3, AGTR1, AHR, AKR1A1, AKR1B1, AKR1B10, AKR1C1, AKR1C2, AKR1C3, AKR1C4, AKT1, AKT2, AKT3, ALDH2, ALK, ALOX12, ALOX15, ALOX5, ALOX5AP, ALPG, AMY1A, APEX1, APP, AR, ARG1, ATP12A, AURKA, AURKB, AVPR1A, AVPR2, AXL, BACE1, BAZ2A, BAZ2B, BCAT2, BCHE, BCL2L1, BRAF, BRD4, BRS3, C3AR1, C5AR1, CA1, CA12, CA13, CA14, CA2, CA3, CA4, CA5A, CA5B, CA6, CA7, CA9, CACNA1B, CACNA2D1, CALCRL, CAMK2B, CAMK2D, CAPN1, CBR1, CCKAR, CCNA2, CCNB3, CCND1, CCND3, CCNE1, CCNE2, CCNT1, CCR1, CCR3, CCR5, CD38, CD81, CDC25A, CDC25B, CDC45, CDC7, CDK1, CDK2, CDK4, CDK5R1, CDK6, CDK9, CES1, CES2, CETP, CFTR, CHEK2, CHRM1, CHRM2, CHRM3, CHRM4, CHRM5, CHRNA3, CHRNA4, CHRNA5, CHRNA7, CHRNB1, CHRNB3, CHRNB4, CHUK, CMA1, CNR1, CNR2, COMT, CPA1, CRHR1, CSF1R, CSK, CSNK2A1, CSNK2A2, CTSA, CTSB, CTSC, CTSD, CTSG, CTSK, CTSL, CTSS, CTSV, CXCL8, CXCR1, CXCR3, CYP11B1, CYP11B2, CYP17A1, CYP19A1, CYP1B1, CYP24A1, CYP26A1, CYP2C19, CYP2D6, CYP51A1, DAO, DAPK1, DGAT2, DHCR7, DHODH, DNM1, DPP4, DPP7, DPP9, DRD1, DRD2, DRD3, DRD4, DRD5, DUSP3, DUT, ECE1, EDNRA, EDNRB, EGFR, ELANE, EP300, EPHA1, EPHA2, EPHA3, EPHA4, EPHA5, EPHA6, EPHA7, EPHA8, EPHB1, EPHB2, EPHB3, EPHB4, EPHB6, EPHX1, EPHX2, ERAP2, ERBB2, ERG, ERN1, ESR1, ESR2, ESRRA, F10, F2, FAAH, FABP1, FABP2, FABP3, FABP4, FABP5, FAP, FASN, FBP1, FDFT1, FFAR1, FGFR1, FGR, FLT1, FLT3, FLT4, FNTA, FUCA1, FUT7, G6PD, GABBR1, GABRA2, GABRA5, GABRB3, GHSR, GLO1, GLP1R, GLRA1, GLUL, GPBAR1, GPR35, GRIK1, GRIK2, GRIN1, GRK2, GRK6, GRM2, GRM5, GSK3A, GSK3B, GSR, HAO1, HASPIN, HCK, HCRTR1, HCRTR2, HDAC1, HDAC4, HDAC6, HDAC8, HMGCR, HPGDS, HRH1, HRH4, HSD11B1, HSD11B2, HSD17B1, HSD17B2, HSD17B3, HSD17B7, HSD3B1, HSP90AA1, HSPA1A, HTR1A, HTR1B, HTR1D, HTR1E, HTR1F, HTR2A, HTR2B, HTR2C, HTR3A, HTR4, HTR5A, HTR6, HTR7, ICMT, IDH1, IDO1, IGF1R, IKBKB, IL2, IL6, ILK, IMPDH2, INSR, IRAK4, ITGAL, ITGB1, ITK, JAK1, JAK2, JAK3, KAT2B, KCNA3, KCNA5, KCNH2, KCNJ1, KCNK3, KCNK9, KDM2A, KDM2B, KDM4C, KDM4E, KDM5A, KDM5B, KDM5C, KDR, KHK, KIF11, KISS1R, KMO, KMT5A, LCK, LDHA, LDHB, LRRK2, LSS, LTA4H, LTB4R, LYN, MAN1B1, MAN2A1, MAOA, MAOB, MAP2K1, MAP3K14, MAP3K8, MAPK1, MAPK10, MAPK14, MAPK3, MAPK8, MAPK9, MAPT, MAST3, MC1R, MC3R, MC4R, MC5R, MCHR1, MCL1, MDM2, MDM4, MELK, MERTK, MET, METAP1, MGAT2, MGLL, MIF, MME, MMP12, MMP13, MMP2, MMP3, MMP8, MMP9, MPEG1, MPG, MPO, MTAP, MTNR1A, MTOR, MYLK, NAAA, NAT1, NEK2, NEK6, NMT1, NOD1, NOD2, NOS1, NOS2, NOS3, NOX4, NPC1L1, NPY2R, NPY5R, NQO1, NR1H2, NR1H3, NR1H4, NR1I2, NR1I3, NR3C1, NR3C2, NR4A1, NTRK1, NTSR1, NUAK1, OAT, OGT, OPRD1, OPRK1, OPRL1, OPRM1, OXTR, PARP1, PBK, PDE10A, PDE11A, PDE3A, PDE3B, PDE4A, PDE4B, PDE4C, PDE4D, PDE5A, PDE7A, PDE9A, PDGFRB, PFKFB3, PGR, PHF8, PHLPP1, PI4KB, PIK3CA, PIK3CD, PIK3CG, PIK3R1, PIM1, PIM2, PIM3, PKN1, PKN2, PLA2G1B, PLAA, PLG, PLK1, PLK4, PNMT, PNP, POLA1, POLB, PPARA, PPARD, PPARG, PPM1B, PPP1CA, PPP1CC, PPP2CA, PPP2R5A, PPP5C, PREP, PRKCA, PRKCB, PRKCD, PRKCE, PRKCG, PRKCH, PRKCQ, PRKD1, PRKDC, PRMT1, PRMT6, PRMT8, PSEN1, PSEN2, PSMB5, PTAFR, PTGDR, PTGER1, PTGER2, PTGER3, PTGER4, PTGES, PTGFR, PTGIR, PTGS1, PTGS2, PTK2, PTK2B, PTPN1, PTPN11, PTPN2, PTPN6, PTPRC, PTPRF, PTPRS, PYGL, QPCT, RAD51, RBP4, RET, RHOA, ROCK1, ROCK2, RORA, RORB, RORC, RPS6KA5, S1PR1, S1PR3, SAE1, SCD, SCN5A, SCN9A, SERPINA6, SERPINE1, SHBG, SHH, SIGMAR1, SIRT1, SLC18A2, SLC18A3, SLC22A12, SLC22A6, SLC5A1, SLC6A2, SLC6A3, SLC6A4, SLC6A5, SLC6A9, SMO, SNCA, SORT1, SQLE, SRC, SRD5A1, SRD5A2, SREBF2, ST3GAL1, STAT3, STAT5A, STAT5B, STS, SYK, TACR1, TACR2, TBXAS1, TEK, TERT, TLR4, TLR9, TNF, TNKS, TNKS2, TNNC1, TOP1, TOP2A, TPMT, TRPA1, TRPV1, TRPV3, TSPO, TTR, TYK2, TYR, TYRO3, UGT2B7, UTS2R, VCP, VDR, WDR5, WEE1, XDH, XIAP
Column: Table_1.XLSX-Sheet1-Target
Caption: obtained 556 targets by using the Swiss Target Prediction database after removing the duplicates (**Supplementary Table 1**)  Click here for additional data file

Paper: PMC8710717
